Paper: PMC7237354
Source: Rummagene, which extracts columns of genes from supplementary tables. Genes are given as human symbols even where the study used another organism, and not in the table's order.

Column: 41391_2019_Article_181.nxml--Nearby_genes
Caption: are associated with developing prostate cancer at a pre-defined significance level of P < 0.0**5**  Showing the significant single SNP association of high and low grade Gleason score and nearby genes in PCPT and SELECT trialPEX14EHBP1ITGA6FARP2TERTARMC2, SESN1EBF2NKX3.18q24TRIM8MSMBFAM111AHTR3BMMP7TUBA1C/PRPHTBX5ZGPATARNUDT11SHROOM2
Genes (5): HNF1B, MLPH, SALL3, SIDT1, SP8

Column: 41391_2019_Article_181.nxml--Nearest_gene
Genes (17): AR, EBF2, EHBP1, FAM111A, FARP2, HTR3B, ITGA6, MMP7, MSMB, NKX3-1, NUDT11, PEX14, SHROOM2, TBX5, TERT, TRIM8, ZGPAT
